Paper: PMC5008360
Source: Rummagene, which extracts columns of genes from supplementary tables. Genes are given as human symbols even where the study used another organism, and not in the table's order.

Column: oncotarget-07-22257.nxml--Gene_symbol
Caption: mutation frequencies of individual genes between cetuximab responders and non-responders. As shown in Figure **2**  Association between genetic alterations and treatment outcomeResponders (n = 30)BRAFMutKRASNRASBRAF/KRAS/NRASPIK3CAAKT1PTENPIK3CA/AKT1/PTENTP53
Genes (7): AKT1, BRAF, KRAS, NRAS, PIK3CA, PTEN, TP53
